Paper: PMC7007221
Source: Rummagene, which extracts columns of genes from supplementary tables. Genes are given as human symbols even where the study used another organism, and not in the table's order.

Column: elife-51503-supp1.xlsx-STable_3-Unnamed_2
Caption: 2014; Maher, 2012; Thurner et al., 2018; Bramswig et al., 2013; Ackermann et al., 2016(**Supplementary file 1**)  Supplementary Tables.(STable 1) Summary of publicly available datasets used to train the CNN models of human pancreatic islet epigenomic features. Where indicated, the original raw data was reprocessed with the default setting of either the ATAC-seq/DNase-seq pipeline (available from: https://github.com/kundajelab/atac_dnase_pipelines), or the AQUAS TF and histone ChIP-seq pipeline (available from: https://github.com/kundajelab/chipseq_pipeline), using the human genome GRCh37 as reference. (STable 2) Tested sets of CNN hyperparameters. Convolutional neural networks with each set of hyperparameters differing in numbers and sizes of convolutional filters were trained 100 times, for a total of 1000 CNNs trained. (STable3) Full list of transcription factor binding motifs with <5% FDR sequence match to motifs activating convolutional filters from the first layers of the 1000 CNN ensemble. No motif redundancy removal was applied here. (STable 4) CNN regulatory predictions at 28 T2D association signals fine-mapped to a single most likely causal variant with genetic PPA (gPPA) > = 0.80 or functional PPA (fPPA) > = 0.80. (STable 5) CNN regulatory predictions at signals with at least two variants with functional PPAs (fPPAs) > = 0.2. These are the signals where incorporating CNN predictions downstream of fine-mapping can yield the largest benefits. The table lists all the variants with fPPA > = 0.05 at these signals, together with their CNN q-value (lowest_Q), and the corresponding top scoring CNN feature and the mean predicted score difference across the 1000 trained models. (STable 6) Primer sequences used for cloning of the Prox1 enhancer. Prox1_enhancer_Forward (Reverse)_internal were designed for sequence validation. Restriction enzymes NheI and XhoI were used for all subsequent cloning. SDM = site directed mutagenesis
Genes (372): FOSL1, TCF3, TWIST1, FOXD3, TFAP4, LHX1, KLF16, BHLHA15, TEF, INSM1, DLX1, POU4F1, FUBP1, LHX9, NEUROD1, JDP2, EGR4, SMARCC1, MYF6, RFX6, LHX2, NFE2L1, NKX1-1, FEV, ETV4, FOSB, KLF15, EVX1, SP5, TGIF2, EHF, ONECUT3, TBP, AIRE, SRY, NHLH1, LBX1, SP8, RARB, MYF5, KLF1, HOXA3, CUX2, TGIF2LX, HOXA6, BARHL1, RAX2, ELF4, STAT1, CEBPE, HOXB7, SPIC, ISL2, VAX1, NFKB1, OLIG1, SHOX2, FOXN2, DLX5, TF, BSX, ID4, NR2C2, PHOX2A, LBX2, NKX6-1, ONECUT2, TAL1, ATF4, ETV2, NOTO, JUND, FOXC2, ATF1, EN1, ATF7, HMG20B, ISX, SHOX, NANOG, LHX4, ZNF740, IRF4, LHX6, MAFG, POU3F4, SNAI1, ZHX1, STAT5A, VENTX, FOXA3, ELK4, DBX2, ALX4, MAZ, NFE2, FOXO1, ZNF32, HOXD10, HOXA2, POU2F3, ZNF148, LHX8, KLF6, FOXJ1, NFIB, FOS, KLF5, LCOR, ZBTB7B, ETV5, HOXD4, PRRX2, WT1, MEF2D, MZF1, BHLHE22, TCF21, NEUROG1, IRF7, SP3, SMARCC2, FOXN3, PAX4, YY1, TCF15, STAT2, JUNB, RFX5, ETV3, CTCF, HOXD9, PPARA, THAP1, EMX1, MAF, MEF2A, FOXA2, PAX5, EN2, ETV7, HIVEP1, NRL, CREB3, PAX6, ARID3A, SP1, GBX2, LMX1B, VSX1, HOXD8, NR2E1, NOBOX, VTN, ZNF143, ZIC5, POU4F3, SP4, RFX7, ETV6, FOXP2, CREB5, HNF1B, SPI1, FOXL2, MAX, ELK1, DRGX, PLAGL1, NKX2-3, ATOH8, ETS1, GMEB2, FOXJ2, MYOG, ZNF263, NFIA, IRF1, DBP, NHLH2, VDR, PURA, ALX3, ZFHX3, OLIG2, FOXO3, SP2, CREM, RELA, MEF2B, SCRT1, HOXB5, FOXK1, HLF, HOXD3, IRF9, FOXB2, ELK3, LMX1A, FOXP1, CREB1, PTF1A, HNF1A, RXRA, HLX, EGR1, FLI1, EGR2, OLIG3, BATF, HOXC5, FOXG1, IRF2, MEOX2, KLF2, ZSCAN10, FERD3L, ASCL2, MIXL1, ELF3, FOXF1, KLF4, ARID2, CEBPD, HOXB3, POU6F2, RXRB, RFX1, GBX1, NR2C1, NKX2-2, NFIX, NR0B1, CIC, KLF3, PRDM1, ETS2, TLX2, PAX9, PDX1, JUN, FOXO4, ATF2, NFIL3, PROP1, RAX, FOXD1, KDM2B, FOXC1, HOXD1, HOXB2, FOXA1, DLX4, IRF8, BARX2, GLIS2, UNCX, FOXJ3, RELB, RFX4, PHOX2B, GLIS1, MSX1, NAIF1, ZBTB18, KLF13, OTP, BACH2, IRF3, ZNF683, ARX, HOXA4, FIGLA, NKX1-2, BATF3, ERF, MYOD1, MSC, TCF12, ZNF281, NFIC, MNX1, ETV1, VAX2, VSX2, BHLHE23, GSX2, HOXA5, LHX5, HMX2, CEBPB, ELF1, RORC, FOXO6, ELF2, LHX3, NEUROG2, STAT5B, CPEB1, NKX6-3, ARID3B, FOXD4L4, ZNF219, PRDM4, POU4F2, NFE2L2, STAT3, NEUROD2, FOSL2, RFX2, E2F6, FOXL1, POU5F1B, PAX7, CTCFL, POU2F1, FOXF2, EVX2, HMX3, ARID3C, PAX1, RREB1, STAT6, CREB3L1, ERG, NKX3-1, HOXB4, KLF12, FOXM1, HOXD12, DLX2, ONECUT1, RARA, NR1I3, TWIST2, MAFK, BARX1, SPIB, MAFF, ATOH1, DLX3, ZNF202, MEIS2, HOXB8, RFX3, KLF7, FOXQ1, HMX1, GABPA, ZBTB7A, POU3F3, HOXB9, ZFHX2, DLX6, MAFB, ALX1, BCL11A, SCRT2, ELF5, MEF2C, FOXK2, KLF14, GLIS3, MSX2, MEOX1, GSX1, EMX2, ESX1, ZIC4, FOXD2, ZNF35, HOXC12

Column: elife-51503-supp1.xlsx-STable_4-Unnamed_2
Genes (16): CDKN1B, RNF6, ABCB10, CRHR2, TLCD3B, GCK, MTNR1B, CMIP, GLIS3, TLE1, ZBED3, TCF7L2, SLC30A8, TSC22D2, ANK1, POC5
